Source: Rummagene, which extracts columns of genes from supplementary tables. Genes are given as human symbols even where the study used another organism, and not in the table's order.

Genes (1563): AAAS, AAMP, AARS1, AASDHPPT, ABCB8, ABCD3, ABCE1, ABCF1, ABCF2, ABCF3, ABHD10, ABHD11, ABHD12, ABHD14B, ABI1, ACAA1, ACADVL, ACAT1, ACAT2, ACBD3, ACLY, ACO2, ACOT13, ACOT7, ACOT9, ACOX1, ACP1, ACSF2, ACSL1, ACSL3, ACSS2, ACTA1, ACTB, ACTBL2, ACTC1, ACTL6A, ACTN1, ACTN4, ACTR1A, ACTR2, ACTR3, ADAMTS15, ADAR, ADH5, ADK, ADO, ADPRS, AFG3L2, AGK, AGTRAP, AHCY, AHCYL1, AHNAK, AHSA1, AIDA, AIFM1, AIMP1, AIP, AK1, AK2, AK3, AK4, AK6, AKAP1, AKAP12, ALDH18A1, ALDH1A3, ALDH1B1, ALDH9A1, ALDOA, ALG2, ALG8, ALYREF, ANP32A, ANXA1, ANXA11, ANXA2, ANXA3, ANXA4, ANXA5, ANXA6, ANXA7, AP1B1, AP1G1, AP1M1, AP1S3, AP2A1, AP2A2, AP2M1, AP3D1, AP3S1, APEX1, APLP2, APOB, APOOL, APP, ARAP1, ARCN1, ARF3, ARFIP1, ARHGAP1, ARHGAP29, ARHGDIA, ARL6IP5, ARL8A, ARMC6, ARMCX3, ARPC1A, ARPC1B, ARPC2, ARPC4, ASAH1, ASNS, ASPH, ASS1, ATAD1, ATAD3B, ATG3, ATIC, ATL3, ATOX1, ATP13A1, ATP1A1, ATP2A2, ATP2B1, ATP5F1A, ATP5F1B, ATP5F1C, ATP5F1D, ATP5ME, ATP5PO, ATP6AP2, ATP6V0C, ATP6V1A, ATP6V1B2, ATP6V1C1, ATXN10, AUP1, B3GNT3, BAG2, BAG3, BAG6, BAIAP2L1, BASP1, BCAP31, BCAS2, BCCIP, BCL2L1, BIRC6, BLVRA, BLVRB, BOLA2, BOP1, BPNT1, BRIX1, BROX, BTF3, BTF3L4, BUB3, BYSL, BZW1, C11orf68, CAB39, CACYBP, CAD, CALR, CALU, CAND1, CANX, CAP1, CAPN1, CAPN2, CAPS, CAPZA1, CAPZA2, CAPZB, CARM1, CARMIL1, CARS1, CASP3, CASP4, CAT, CBR1, CBX1, CBX5, CCAR1, CCAR2, CCDC47, CCDC50, CCDC6, CCT2, CCT3, CCT4, CCT5, CCT6A, CCT7, CCT8, CD274, CD2AP, CD46, CD47, CD58, CD59, CD63, CD9, CDC23, CDC37, CDC5L, CDCA8, CDCP1, CDK1, CDK11B, CDK16, CDK4, CDK9, CDS2, CDV3, CELF1, CEP55, CERS2, CHD4, CHMP2B, CHORDC1, CHRAC1, CIP2A, CIRBP, CKAP4, CKAP5, CKMT1A, CLINT1, CLIP1, CLPB, CLTA, CLTC, CLUH, CMBL, CMPK1, CMSS1, CNDP2, CNN3, CNP, CNPY2, COG4, COL6A1, COLEC12, COLGALT1, COMMD2, COMT, COPA, COPB1, COPB2, COPE, COPG1, COPS2, COPS4, COPS5, COPS6, COPS8, COQ8A, CORO1B, CORO1C, COTL1, COX20, COX4I1, COX5A, CPA4, CPNE1, CPNE3, CPSF7, CRABP2, CRIP2, CS, CSDE1, CSE1L, CSNK2A1, CSNK2A2, CSNK2B, CSTB, CSTF1, CSTF2, CSTF2T, CTBP2, CTNNB1, CTNND1, CTPS1, CTSD, CTSZ, CTTN, CUL2, CYB5R1, CYB5R3, CYC1, CYCS, CYFIP1, CYRIB, DAD1, DAP, DAP3, DARS1, DAZAP1, DBI, DBN1, DBNL, DBT, DCAF13, DCAF7, DCD, DCK, DCPS, DCTN1, DCTN2, DDB1, DDOST, DDX1, DDX17, DDX18, DDX19A, DDX21, DDX27, DDX39B, DDX3X, DDX42, DDX49, DDX5, DDX6, DECR1, DEGS1, DENND5B, DENR, DGAT1, DHCR24, DHCR7, DHRS1, DHRS4, DHRS7, DHX15, DHX16, DHX38, DHX9, DIAPH1, DIS3, DLAT, DLD, DLST, DNAH7, DNAJB1, DNAJB11, DNAJB6, DNAJC10, DNAJC11, DNAJC3, DNM1L, DNM2, DNMT1, DNTTIP2, DOCK7, DPM1, DPP3, DPYSL2, DRAP1, DRG1, DSG2, DSP, DTYMK, DUT, DYNC1H1, DYNC1I2, DYNC1LI1, DYSF, EBNA1BP2, ECH1, ECHS1, ECPAS, EDC3, EDF1, EEF1A2, EEF1B2, EEF1D, EEF1E1, EEF1G, EEF2, EFHD2, EFTUD2, EGFR, EHBP1L1, EHD1, EHD4, EIF1AY, EIF2A, EIF2B1, EIF2B3, EIF2S1, EIF2S2, EIF2S3, EIF3A, EIF3B, EIF3CL, EIF3D, EIF3E, EIF3F, EIF3G, EIF3H, EIF3I, EIF3J, EIF3K, EIF3L, EIF3M, EIF4A1, EIF4A3, EIF4B, EIF4G1, EIF4G2, EIF4H, EIF5, EIF5A, EIF5B, EIF6, ELAC2, ELAVL1, ELOB, ELOC, ELP1, EMC1, EMC3, EMC8, EMD, ENAH, ENO1, ENO2, ENO3, EPHA2, EPHX1, EPN1, EPPK1, EPRS1, EPS8L2, ERCC6L, ERI3, ERLIN2, ERMP1, ERO1A, ERP44, ESD, ESYT1, ESYT2, ETF1, ETFA, ETFB, EVPL, EWSR1, EXOSC9, EZR, F11R, FABP5, FAF2, FAHD1, FAM107B, FAM120A, FARSA, FARSB, FASN, FAT1, FAU, FBL, FDXR, FEN1, FH, FKBP3, FKBP4, FLII, FLNA, FLNB, FLNC, FLOT2, FN3KRP, FRYL, FSCN1, FTL, FTSJ3, FUBP1, FUBP3, FXR1, G3BP1, G3BP2, G6PD, GAA, GALE, GALK1, GALNT2, GANAB, GAPDH, GARS1, GART, GBE1, GBF1, GBP1, GCN1, GDI1, GEMIN5, GET3, GET4, GFM1, GFPT1, GFUS, GGCT, GLOD4, GLRX3, GLS, GLUD2, GMDS, GMPS, GNA11, GNAI3, GNAS, GNB1, GNL3, GNPAT, GNPNAT1, GNS, GOLGA3, GOLGB1, GOLM1, GOPC, GOT1, GOT2, GPD2, GPI, GPRC5A, GPS1, GPX4, GRB2, GRN, GRPEL1, GRSF1, GSN, GSPT1, GSPT2, GSS, GSTK1, GSTM3, GSTP1, GSTT1, GTF2I, GTPBP10, GTPBP4, GUK1, GYS1, H1-0, H2AC4, H2BC12, H2BK1, H3-7, H4C1, HACL1, HACL2, HADHA, HADHB, HAGH, HARS1, HARS2, HBA2, HCFC1, HDAC1, HDGF, HDHD3, HDHD5, HDLBP, HEATR1, HECTD1, HEXIM1, HGS, HIBADH, HK1, HK2, HLA-A, HLA-B, HMGB3, HMOX2, HNRNPA1, HNRNPA2B1, HNRNPDL, HNRNPF, HNRNPH1, HNRNPH3, HNRNPK, HNRNPL, HNRNPM, HNRNPR, HNRNPU, HNRNPUL2, HP1BP3, HSD17B10, HSD17B12, HSD17B4, HSDL2, HSP90AA1, HSP90AB1, HSP90B1, HSPA1A, HSPA4, HSPA5, HSPA8, HSPA9, HSPB1, HSPBP1, HSPD1, HSPE1, HSPH1, HTATIP2, HTRA2, HUWE1, HYDIN, HYOU1, IARS1, IARS2, IDE, IDH2, IDH3A, IDH3B, IDH3G, IFIT1, IFT25, IGBP1, IGF2BP2, IGF2R, ILF2, ILF3, ILKAP, IMMT, IMP4, IMPA1, IMPDH1, IMPDH2, INPP4B, IPO4, IPO5, IPO7, IPO8, IQGAP1, IRF2BP2, IRGQ, ISG15, ITCH, ITGA2, ITGA3, ITGA6, ITGAV, ITGB1, ITGB4, ITM2C, ITPR3, IVD, JMJD6, JPT1, JUNB, JUP, KANK4, KARS1, KDSR, KGD4, KHDRBS1, KHSRP, KIF5B, KIFBP, KLC1, KLC2, KPNA2, KPNA3, KPNA6, KPNB1, KRR1, KRT1, KRT10, KRT17, KRT18, KRT19, KRT2, KRT34, KRT5, KRT6A, KRT7, KRT75, KRT8, KRT86, KRT9, KTN1, KYAT3, KYNU, LACTB, LACTB2, LAD1, LAP3, LARP1, LARP4, LARS1, LCN2, LCP1, LDHA, LDHB, LEMD3, LETM1, LGALS1, LGALS3, LGALS3BP, LGALS8, LIMA1, LMAN1, LMAN2, LMNA, LMNB1, LMNB2, LMO7, LOC102724023, LONP1, LRPAP1, LRPPRC, LRRC40, LRRC47, LRRC59, LRRC8A, LRRC8E, LRWD1, LSM14B, LTA4H, LUC7L2, LUC7L3, LXN, LYAR, LYPLA1, LYPLAL1, MACF1, MACROH2A1, MAN1B1, MAN2B1, MANF, MAOA, MAP4, MAPK1, MAPK14, MARCKS, MARS1, MAT2A, MAT2B, MATR3, MCAM, MCM2, MCM3, MCM4, MCM5, MCM6, MCM7, MCU, MDH1, MDH2, MDN1, ME1, ME2, MEAK7, MECP2, MET, METAP1, METAP2, MIA3, MIEN1, MIS12, MISP, MKI67, MOGS, MON2, MPHOSPH10, MRE11, MRPL14, MRPL19, MRPL21, MRPL27, MRPL3, MRPL38, MRPL39, MRPL4, MRPL50, MRPL54, MRPS18B, MRPS2, MRPS22, MRPS27, MRPS28, MRPS34, MRPS9, MRTO4, MSH2, MSN, MT-CO2, MTA2, MTAP, MTCH1, MTDH, MTHFD1, MTHFD1L, MTMR2, MTPN, MTX1, MTX2, MVD, MYBBP1A, MYH11, MYH9, MYL12B, MYL6, MYO1C, MYO1E, MYO6, MYOF, NAA10, NAA15, NAA25, NAA35, NAA50, NACA, NAGK, NAMPT, NAP1L1, NAP1L4, NAPA, NAPG, NARS1, NARS2, NCAPD2, NCDN, NCEH1, NCKAP1, NCKIPSD, NCLN, NCSTN, NDC1, NDRG1, NDRG3, NDUFA13, NDUFA8, NDUFA9, NDUFAF2, NDUFAF4, NDUFB10, NDUFS1, NDUFS2, NDUFS3, NEDD4L, NELFCD, NEMF, NENF, NF2, NFKB2, NGDN, NHERF1, NHERF2, NIBAN2, NIPSNAP1, NIPSNAP2, NIPSNAP3A, NKRF, NME1, NMT1, NOC2L, NOC3L, NOL11, NOLC1, NOMO3, NONO, NOP16, NOP2, NOP56, NOP58, NPC1, NPEPPS, NPM1, NPTN, NQO1, NRAS, NRBP1, NRDC, NRP1, NSDHL, NSF, NSFL1C, NSUN2, NTF3, NTPCR, NUCKS1, NUCLEOLIN, NUDC, NUDCD1, NUDT21, NUDT5, NUMA1, NUP107, NUP153, NUP155, NUP160, NUP188, NUP205, NUP210, NUP43, NUP58, NUP85, NUP88, NUP93, NUTF2, OAS3, OAT, OCIAD2, OCLN, OGDH, OLA1, OPA1, OSBP, OSBPL8, OTUD6B, P4HA1, P4HA2, P4HB, PA2G4, PABPC1, PACSIN2, PAICS, PAK2, PALLD, PALM2AKAP2, PAPOLA, PARD3, PARK7, PARP1, PC, PCBP1, PCK2, PCMT1, PCNA, PDAP1, PDCD10, PDCD11, PDCD6, PDCD6IP, PDHA1, PDHB, PDHX, PDIA3, PDIA4, PDIA6, PDLIM5, PDXDC1, PEA15, PEBP1, PEG10, PES1, PFKFB2, PFKP, PFN1, PFN2, PGAM1, PGD, PGK1, PGM1, PGM2, PGM2L1, PGM3, PGM5, PGP, PGRMC1, PGS1, PHB1, PHB2, PHGDH, PI4K2A, PIN1, PIP4K2C, PITPNB, PITRM1, PKM, PKN2, PLAU, PLEC, PLIN3, PLOD1, PLOD2, PLOD3, PLS1, PLS3, PMM2, PMPCA, PMPCB, PNP, PNPO, PNPT1, POGLUT3, POLD2, POLDIP3, POLE3, POLR1C, POLR2B, POLR2C, POP1, POR, PPA1, PPA2, PPAT, PPIA, PPIB, PPIH, PPL, PPM1A, PPM1G, PPM1H, PPME1, PPP1CB, PPP1R12A, PPP2CB, PPP2R1A, PPP2R2A, PPP6R3, PPT1, PRDX1, PRDX2, PRDX4, PRDX5, PRDX6, PREB, PREP, PRKACA, PRKAR1A, PRKAR2A, PRKCSH, PRKDC, PRMT1, PRMT5, PROCR, PRP4K, PRPF19, PRPF3, PRPF6, PRPF8, PRPS2, PRPSAP2, PRRC2C, PRSS1, PSAT1, PSMA1, PSMA3, PSMA4, PSMA5, PSMA6, PSMA7, PSMB1, PSMB2, PSMB5, PSMB8, PSMC1, PSMC2, PSMC3, PSMC4, PSMC5, PSMC6, PSMD1, PSMD10, PSMD11, PSMD12, PSMD13, PSMD14, PSMD2, PSMD3, PSMD5, PSMD6, PSMD7, PSME1, PSME2, PSME3, PSMG2, PSPC1, PSPH, PTBP1, PTCD3, PTGES, PTGES2, PTMS, PTPA, PTPN1, PUF60, PWP2, PYCR1, PYCR2, PYCR3, PYGB, PYGL, QARS1, RAB11B, RAB11FIP1, RAB1B, RAB27B, RAB2A, RAB32, RAB5A, RAB5B, RAB7A, RAB8A, RAB9A, RABGGTB, RABIF, RAC1, RAC2, RACK1, RAD23B, RAE1, RAI14, RALB, RALY, RAN, RANBP1, RANBP2, RANBP3, RANBP9, RANGAP1, RAP1B, RAP1GDS1, RAP2B, RAP2C, RARS1, RASGRF2, RBBP4, RBBP5, RBBP7, RBM14, RBM25, RBM3, RBM39, RBM8A, RBMXL1, RCC1, RCN1, RDX, RECQL, RETSAT, REXO4, RFC3, RFC4, RFT1, RHEB, RHOG, RIC8A, RIPK2, RMDN1, RNMT, RNPS1, ROCK2, RPA1, RPL10, RPL10A, RPL11, RPL13, RPL14, RPL15, RPL17, RPL18, RPL19, RPL21, RPL23, RPL23A, RPL24, RPL26, RPL27, RPL27A, RPL3, RPL30, RPL31, RPL32, RPL36, RPL36A, RPL37A, RPL38, RPL4, RPL5, RPL6, RPL7, RPL7A, RPL7L1, RPL8, RPL9, RPLP0, RPN1, RPN2, RPRD1B, RPS12, RPS13, RPS14, RPS15A, RPS16, RPS19, RPS2, RPS20, RPS21, RPS24, RPS25, RPS28, RPS29, RPS3, RPS3A, RPS4X, RPS6, RPS6KA3, RPS7, RPS8, RPS9, RPSA, RRAGC, RRAS, RRAS2, RRBP1, RRM2, RRP1, RRP12, RRP9, RRS1, RSL1D1, RTCB, RTN3, RTRAF, RUSC2, RUVBL1, RUVBL2, RWDD1, S100A10, S100A13, S100A16, SACM1L, SAE1, SAFB, SAMM50, SARNP, SARS1, SART1, SBDS, SCARB1, SCFD1, SCP2, SCRN1, SDHA, SDHB, SDSL, SEC11A, SEC16A, SEC22B, SEC23A, SEC23B, SEC24C, SEC61A1, SEC61B, SEC63, SEH1L, SELENOT, SEPTIN11, SEPTIN2, SEPTIN7, SEPTIN8, SEPTIN9, SERBP1, SERPINB1, SERPINB5, SERPINB6, SERPINH1, SET, SF3A1, SF3A2, SF3A3, SF3B1, SF3B2, SF3B3, SFN, SFPQ, SFXN1, SFXN3, SGPL1, SH3BGRL, SH3BGRL3, SH3GLB1, SHMT2, SKIC8, SKP1, SLC16A1, SLC1A5, SLC20A1, SLC25A13, SLC25A17, SLC25A19, SLC25A24, SLC25A3, SLC25A4, SLC27A4, SLC2A1, SLC33A1, SLC35B2, SLC35F2, SLC39A14, SLC3A2, SLC7A5, SLX9, SMARCA5, SMARCC2, SMC2, SMC4, SMCHD1, SMG8, SMNDC1, SMS, SND1, SNRNP200, SNRPA, SNRPA1, SNRPB, SNRPB2, SNRPD1, SOAT1, SON, SORD, SPAG9, SPCS2, SPINT2, SPOUT1, SPR, SPRYD4, SPTAN1, SPTBN1, SPTLC1, SQOR, SQSTM1, SRGAP2, SRI, SRM, SRP14, SRP54, SRP68, SRP72, SRPRB, SRRM2, SRSF1, SRSF2, SRSF6, SRSF7, SRSF9, SSB, SSBP1, SSR3, SSRP1, ST13, STAT1, STAU1, STAU2, STIM1, STIP1, STK10, STK26, STOML2, STRAP, STRBP, STT3A, STT3B, STUB1, STX12, STX16, STX3, STX5, STXBP2, SUB1, SUCLA2, SUCLG2, SUGT1, SUMO2, SUPT16H, SUPV3L1, SURF2, SURF4, SURF6, SWAP70, SYNCRIP, SYNGR2, SYNJ2BP, TACC1, TACSTD2, TAGLN2, TALDO1, TAOK3, TAP2, TARS1, TBCB, TBL3, TCEA1, TCOF1, TCP1, TES, TFAM, TFB2M, TFCP2, TFRC, TGM2, THBS1, THEM6, THRAP3, TIA1, TIMCC, TIMM44, TIMM50, TJP1, TKT, TLN1, TM9SF3, TM9SF4, TMED10, TMED7, TMEM126A, TMEM167A, TMEM205, TMEM33, TMEM40, TMEM43, TMOD3, TMPO, TMX3, TNFAIP2, TNIP1, TNPO1, TNPO3, TNS3, TOLLIP, TOMM40, TOMM70, TOP1, TOP2B, TPBG, TPD52L2, TPI1, TPM3, TPT1, TPX2, TRAP1, TRAPPC3, TRAPPC4, TRAPPC5, TRIM25, TRIM28, TRIM58, TRIP10, TRIP13, TRMT1, TRMT10C, TRMT61A, TSFM, TSHZ3, TSLIG3A, TSN, TSPO, TUBA1B, TUBA4A, TUBB, TUBB2A, TUBB3, TUBB4A, TUBB4B, TUBB8B, TUFM, TXLNA, TXNDC17, TXNDC5, TXNRD1, TYMS, U2AF2, UAP1, UBA1, UBA2, UBA6, UBAP2L, UBASH3B, UBB, UBE2H, UBE2K, UBE2M, UBE2O, UBE3A, UBIAD1, UBLCP1, UBQLN2, UBR4, UBR5, UBXN1, UCHL3, UCK2, UFD1, UFL1, UGDH, UGGT1, UHRF1, UNC45A, UPF1, UPP1, UQCRC1, UQCRC2, USO1, USP10, USP14, USP15, USP39, USP5, USP7, USP9Y, UTP11, UXS1, VAMP3, VAMP8, VAPA, VAPB, VARS1, VAT1, VBP1, VCL, VCP, VDAC1, VDAC2, VIM, VPS35, VPS36, VPS4B, VPS50, WASHC5, WBP11, WDR1, WDR12, WDR26, WDR36, WDR87, WFS1, XPNPEP1, XPNPEP3, XPO1, XPOT, XRCC5, XRCC6, XRN2, YAP1, YARS1, YBX1, YIF1B, YIPF3, YTHDF3, YWHAE, YWHAG, YWHAQ, ZC3HAV1, ZDHHC3, ZMPSTE24, ZNF140, ZNF185, ZNF207, ZNF593, ZNRD2, ZPR1, ZRANB2, ZSWIM4, ZW10, ZYX
Column: mmc1.xlsx-Table_S3-Genes

Genes (303): ABI1, ACAT2, ACSF2, ACSS2, ACTA1, ACTB, ACTBL2, AHCYL1, AHNAK, AIMP1, ALDOA, ANXA7, AP1S3, AP3S1, APEX1, APLP2, ARCN1, ASNS, ATP5F1A, ATP5F1B, ATP6AP2, BCAS2, CANX, CAPS, CAPZB, CBX1, CCT3, CCT6A, CCT8, CD274, CD47, CDC5L, CDCA8, CELF1, CERS2, CKAP5, CLTA, CMSS1, COPB1, COPS2, COTL1, CSE1L, CSTF1, CTNND1, CYB5R1, CYFIP1, DBT, DCAF7, DCPS, DCTN1, DCTN2, DDX21, DDX5, DECR1, DHCR24, DHRS1, DHRS4, DHX15, DNAJB6, DNMT1, DNTTIP2, DPP3, DRG1, DTYMK, EBNA1BP2, EDF1, EEF1A2, EEF1B2, EEF2, EFHD2, EFTUD2, EIF2S1, EIF2S3, EIF3CL, EIF3E, EIF3I, EIF3L, EIF4A1, EIF4G2, ENAH, ENO1, EPN1, EPRS1, EPS8L2, ERP44, ESD, EVPL, F11R, FAM107B, FAM120A, FDXR, FKBP4, GALK1, GARS1, GART, GEMIN5, GET4, GMPS, GOT1, GPD2, GTPBP4, GYS1, H2AC4, H2BK1, HDAC1, HDHD3, HDHD5, HGS, HMGB3, HNRNPA2B1, HNRNPK, HNRNPM, HNRNPU, HSD17B10, HSDL2, HSP90AB1, HSPB1, HSPD1, IARS1, IDE, IGF2BP2, IGF2R, IMMT, INPP4B, IRF2BP2, ITGB1, ITM2C, ITPR3, IVD, KARS1, KHSRP, KPNA3, KRT7, KRT8, KTN1, LAD1, LDHA, LEMD3, LGALS1, LIMA1, LTA4H, LYPLAL1, MACF1, MACROH2A1, MAPK14, MARCKS, MCM3, MCM5, ME1, MEAK7, METAP1, MRPL3, MRPS27, MSN, MTDH, MTHFD1, MTPN, MYL6, MYOF, NAGK, NARS1, NCAPD2, NDRG1, NDUFA8, NDUFAF2, NF2, NGDN, NHERF2, NIBAN2, NOC2L, NPEPPS, NRAS, NRDC, NUDT5, NUP93, OPA1, OSBP, PCNA, PDCD10, PDIA3, PEG10, PGM2, PGP, PHB2, PLOD1, PNPO, PPP1CB, PPP2R1A, PRDX1, PRDX4, PRKAR2A, PRMT1, PRPF6, PRSS1, PSAT1, PSMA1, PSMC5, PSMD13, PSMD5, PSPH, PTCD3, PTGES2, PTMS, PWP2, PYGB, QARS1, RAB11B, RALB, RALY, RAN, RAP2C, RBMXL1, RETSAT, RFT1, RPL13, RPL14, RPL15, RPL19, RPL23, RPL24, RPL26, RPL6, RPL7, RPL8, RPS16, RPS28, RPS3, RPS3A, RRP12, RWDD1, S100A13, S100A16, SCARB1, SCP2, SEC22B, SEC23A, SELENOT, SEPTIN11, SERPINB5, SGPL1, SH3BGRL, SHMT2, SLC20A1, SLC25A13, SLC25A19, SLC25A4, SLC27A4, SMARCA5, SMARCC2, SNRNP200, SNRPB, SNRPB2, SORD, SPINT2, SRM, SRP54, SRP72, SRPRB, SRSF1, SRSF6, SRSF9, STIP1, STRAP, STX12, STX16, STX5, SUB1, SUPT16H, SUPV3L1, TALDO1, TAP2, TBL3, TCP1, THRAP3, TIMM50, TNPO3, TOP2B, TUBA1B, TUBB, TUBB4B, UBE2H, UBIAD1, UBLCP1, UBR4, UBXN1, UGGT1, UQCRC1, USO1, USP15, USP7, USP9Y, UXS1, VAMP8, VCL, VCP, VDAC1, VIM, VPS35, VPS4B, WDR36, YTHDF3, ZC3HAV1, ZSWIM4
Column: mmc1.xlsx-Table_S4-Unnamed_2

Genes (523): AARS1, AASDHPPT, ABCB8, ABCD3, ABHD10, ABHD12, ABI1, ACAA1, ACAT2, ACBD3, ACLY, ACSL3, ACSS2, ACTA1, ACTB, ACTN1, ACTN4, ACTR2, ADAR, ADK, AFG3L2, AHCY, AHNAK, AIFM1, AIMP1, AIP, AK4, AKAP1, AKAP12, ANXA1, ANXA2, ANXA4, AP1G1, AP1M1, AP1S3, AP3D1, APP, ARAP1, ARHGAP1, ARMC6, ARPC1A, ASAH1, ATIC, ATP1A1, ATP2B1, ATP6V1A, ATP6V1C1, ATXN10, BAG2, BCAP31, BCAS2, BRIX1, BTF3L4, BYSL, C11orf68, CAB39, CAD, CANX, CARM1, CARS1, CAT, CBX1, CCAR1, CCDC50, CCT3, CCT4, CCT5, CCT6A, CCT7, CD274, CD47, CDC23, CDC5L, CDCA8, CDK1, CDK4, CDK9, CELF1, CHD4, CIP2A, CKAP4, CKAP5, CLTC, CLUH, CMBL, CMSS1, CNN3, CNP, COLEC12, COLGALT1, COPA, COPB2, COPS5, COPS6, COX5A, CRABP2, CSE1L, CTNND1, CYB5R1, CYB5R3, CYFIP1, DAP3, DBI, DBT, DCAF7, DCPS, DDX17, DDX27, DDX5, DECR1, DENR, DGAT1, DHCR24, DHRS4, DHX9, DIS3, DLD, DNAH7, DNAJB6, DNAJC10, DNM1L, DNM2, DNMT1, DNTTIP2, DRAP1, DSP, DYNC1H1, DYNC1I2, EEF1A2, EEF1B2, EEF1G, EEF2, EFHD2, EFTUD2, EGFR, EHBP1L1, EHD1, EIF1AY, EIF2S1, EIF2S3, EIF3A, EIF3B, EIF3D, EIF4A1, EIF4A3, EIF4G1, ELOB, ELP1, EMC1, ENO1, ENO2, EPN1, EPPK1, EPRS1, ERP44, ESYT2, ETFB, EVPL, EXOSC9, EZR, F11R, FABP5, FAM120A, FARSA, FASN, FAT1, FBL, FDXR, FLII, FLNC, FTSJ3, FUBP3, FXR1, G6PD, GALE, GALK1, GALNT2, GAPDH, GARS1, GART, GBE1, GCN1, GEMIN5, GET3, GET4, GFUS, GGCT, GLOD4, GMDS, GNB1, GOLGA3, GOT1, GOT2, GPD2, GRSF1, GSN, GSTK1, GSTM3, GSTT1, GTF2I, GTPBP4, H3-7, HADHA, HADHB, HAGH, HARS1, HDLBP, HK1, HMOX2, HNRNPA2B1, HNRNPDL, HP1BP3, HSD17B10, HSD17B12, HSP90AB1, HSP90B1, HSPA9, HSPH1, HUWE1, IARS1, IDH2, IGF2BP2, ILF2, ILKAP, IMMT, IMP4, INPP4B, IPO5, IPO8, IQGAP1, IRF2BP2, ITGA2, ITGA6, ITGB1, ITPR3, IVD, KARS1, KDSR, KHSRP, KLC1, KPNA6, KPNB1, KRT17, KRT5, KTN1, LACTB, LARS1, LDHA, LMAN2, LMNA, LMO7, LOC102724023, LRPAP1, LRPPRC, LRRC40, LRRC8A, LTA4H, LUC7L2, LYAR, LYPLAL1, MACROH2A1, MAPK14, MCM2, MCM5, MCM7, ME2, METAP1, MKI67, MRE11, MRPL21, MRPL27, MRPL3, MRPL54, MRPS27, MSH2, MSN, MTAP, MTDH, MTHFD1, MVD, MYBBP1A, MYH9, MYO1C, MYO6, MYOF, NAA15, NAA25, NACA, NAGK, NAP1L1, NARS1, NCAPD2, NCKIPSD, NCLN, NCSTN, NDUFS3, NEDD4L, NELFCD, NF2, NHERF2, NMT1, NOMO3, NPC1, NPEPPS, NRAS, NSFL1C, NTPCR, NUDT5, NUP153, NUP155, NUP205, NUP210, NUP43, NUP58, NUTF2, OGDH, OPA1, OSBP, OSBPL8, PA2G4, PARD3, PARP1, PC, PCMT1, PDCD10, PDCD6IP, PDIA6, PDLIM5, PGK1, PGM2, PGRMC1, PGS1, PHB2, PI4K2A, PIN1, PKN2, PLEC, PLIN3, PLOD1, PLOD3, PMPCA, PNPT1, POGLUT3, POP1, PPM1H, PPP1CB, PPP2R1A, PPP2R2A, PRDX1, PRDX4, PREP, PRKACA, PRKAR2A, PRKCSH, PRKDC, PRMT5, PRPF6, PRPF8, PRRC2C, PSAT1, PSMA1, PSMA6, PSMA7, PSMB2, PSMC1, PSMC2, PSMC4, PSMD11, PSMD2, PTBP1, PTCD3, PYCR3, QARS1, RAB11B, RAB7A, RAB8A, RABIF, RALB, RALY, RAN, RANBP2, RAP1GDS1, RAP2C, RARS1, RBM14, RBM25, RECQL, RFT1, RHOG, RIC8A, RMDN1, RNMT, RPL10, RPL13, RPL18, RPL19, RPL21, RPL23, RPL24, RPL26, RPL3, RPL30, RPL7, RPL7A, RPN1, RPS12, RPS13, RPS15A, RPS16, RPS4X, RRAS, RRAS2, RRBP1, RRM2, RRP1, S100A16, SACM1L, SCFD1, SCP2, SEC63, SEH1L, SELENOT, SEPTIN2, SERBP1, SERPINB1, SERPINB5, SF3A1, SF3B1, SH3BGRL, SHMT2, SLC25A3, SLC2A1, SLC35B2, SLC3A2, SLC7A5, SMARCA5, SND1, SNRPA, SNRPB, SNRPB2, SNRPD1, SORD, SPAG9, SPTAN1, SPTBN1, SQOR, SRM, SRRM2, SRSF7, SSB, SSBP1, STIP1, STRAP, STRBP, STT3A, STUB1, SUCLA2, SUMO2, SUPV3L1, SYNCRIP, SYNGR2, TACC1, TAP2, TBCB, TCOF1, TCP1, TFRC, THRAP3, TIMCC, TIMM50, TJP1, TLN1, TMED10, TMPO, TNPO1, TNPO3, TNS3, TOP2B, TPBG, TPX2, TRAP1, TRAPPC3, TRIM28, TRIM58, TUBB, TUBB4B, TXNDC17, TXNRD1, UAP1, UBA2, UBA6, UBE2H, UBIAD1, UBQLN2, UBR4, UFL1, UGGT1, UHRF1, UNC45A, UPF1, USP14, USP15, USP5, UXS1, VAMP8, VAPA, VARS1, VAT1, VBP1, VCL, VCP, VDAC1, VPS35, WASHC5, WBP11, WDR36, WDR87, XRCC5, XRCC6, YAP1, ZRANB2, ZSWIM4, ZW10
Column: mmc1.xlsx-Table_S4-Unnamed_8

Paper: PMC12008537 (part 1 of 2)
